Paper: PMC6014712
Source: Rummagene, which extracts columns of genes from supplementary tables. Genes are given as human symbols even where the study used another organism, and not in the table's order.

Column: EHP2192.nxml--RICHS
Caption: with fetal growth metrics standardized by sex and gestational age (Fenton and Kim 2013) (**Table 6**)  Associations between expression levels with growth metrics at birth in RICHS (n=200)Tau (p-Value)TNFAIP2EXOC3L4GAS7RORAACOT7SREBF1
Genes (7): TIMP2, GAS7, ACOT7, RAI1, PIEZO1, CRX, RORA

Column: EHP2192.nxml--Gene
Genes (6): SREBF1, GAS7, TNFAIP2, EXOC3L4, ACOT7, RORA
